Source: Rummagene, which extracts columns of genes from supplementary tables. Genes are given as human symbols even where the study used another organism, and not in the table's order.

Genes (201): HAO1, APOC1, TIFA, MAP3K15, AOC3, TMEM145, PTPRN2, MPRIP, MYH1, HOXB13, ARHGEF1, SACK1F, ACOT4, PPP1R12A, ZEB1, CREB3L2, SMG1, CHRNB1, RPL3, TMCC3, SIRPB2, PCARE, CNTNAP4, PPL, TMEM220, TLR2, ARHGAP12, DBH, MYF6, CACNG2, BCAM, PTCHD4, NTN4, FZD8, RNF175, U2AF2, FAM111A, CCNY, NATD1, PMM1, CCL20, LIN7A, GUCY2C, NHERF1, ETS1, ZNF438, APOE, ATP5MC1, XCR1, BCAT2, ZNF197, KLF6, ARRB1, SPAG9, POLD3, SVIL, ADCY8, NPY2R, ADCYAP1R1, FOXO6, SLC27A4, SPDYA, SEC24B, SYT10, CTPS1, CASKIN2, FXR2, A2ML1, FGB, MRPL27, EPC1, RAB39B, PNKP, PFKP, USF1, THEMIS2, CFI, PPP1R8, BCL3, OSTN, NPBWR1, MYF5, EFR3A, MFRP, TOMM40, USP44, MTERF2, SSBP1, ITGB1, PLAC8, RPS16, IWS1, POLR3H, PICK1, LAMB1, MEGF8, SCMH1, KCNC3, LRAT, FGA, NCBP1, SEPTIN12, EIF3D, GRAP2, ACSS3, JCAD, SNRPF, NDUFA12, NCOA2, MRPL17, ZEB2, ATG16L2, PTH1R, WDR62, PTGDR2, FGD6, SLC49A3, C12orf56, BACE1, NLRP12, RPS19, NUDT8, AQP11, RPL27, RCVRN, SLC6A9, LGALS2, TRMT61B, UGT2A3, TEF, CREM, TMIE, IFI35, CNKSR2, MED18, WDR74, PARD3, IL4I1, PLBD1, WFIKKN2, METAP2, NOLC1, SH3KBP1, NEUROD6, FBXL16, ARSI, PCSK7, FCRLA, RBM46, KIF5B, TBCEL, TSTD2, CLNS1A, AMBP, GJD4, TAGLN, GIMD1, HSD17B14, SLC25A39, TAF12, VEZT, EME1, SCO1, RUNDC1, PAK1, ABTB3, SIRPD, PCGF3, PITRM1, CRY1, CPLX1, LIPE, ALK, PPFIA2, WDR43, CCDC171, CARD10, PPFIBP1, WDR55, METTL22, CRHR2, FAM163B, GRN, APOL4, BCAS3, ERI1, IGF1, HAUS4, CBLC, RAB37, SSTR3, TOB2, ACO2, TTC39B, CADM4, CD79A, CYP4B1, UBE2Z, CLDN7, CDC42EP1, DOCK11
Column: 12864_2025_12145_MOESM1_ESM.xlsx-Table_S4-Unnamed_8

Genes (126): KHDRBS3, EIF4A3, CKM, OPN4, CAPN5, DMWD, ZC3H4, RHBG, LRRC2, SAG, ADAM9, C11orf96, TRIM35, CLNS1A, PFKP, PUF60, RIOK1, SLC71A2, MFGE8, NDUFAF6, DCUN1D5, PSEN2, IL20RB, SPAST, GORAB, FGFR1, TRAPPC9, SRI, PDIA3, TMUB1, ERCC2, MAP4K3, SORCS1, CDYL, ACTR1B, MAK16, SRD5A2, CPSF1, PAK1, SORCS3, ASAP1, PRRX1, NUDT18, IMPA1, CUL5, SERINC2, ADCK5, FLOT2, PARP10, ST3GAL1, CTDP1, RAB14, SLC4A2, DUSP28, TTC19, DPY30, CCDC9, PACS1, TENT5B, PITRM1, ARID1A, CFAP418, HAPLN3, PROC, DNAH17, SNRNP48, DNAJC1, KLHL18, NR0B2, AFG3L2, VCPIP1, AEN, SPIN1, MAP4K1, SH3BGRL3, EDN2, SLC8A1, NUDC, TMEM222, MARK4, BFSP2, COL22A1, HPCA, HAPLN2, GDPD4, PKIB, TARP, PDE4DIP, GJB5, NLRP12, KCNK9, ERCC6L, SLC35F2, SAE1, ACAN, EFEMP1, COX5B, MPI, KHDRBS1, CKMT1B, TPBGL, ISG20L2, PAK4, MYO7A, KCTD9, CCR9, STMN1, METTL25B, PLEKHF2, OPRD1, RLBP1, RPP40, TICRR, BCAN, FASTK, SCAMP2, AQP11, ABHD2, FAM135B, KLF6, SAMD3, WDR73, MAP1A, ZDHHC18, NTMT2, MAST2
Column: 12864_2025_12145_MOESM1_ESM.xlsx-Table_S5-Unnamed_8

Paper: PMC12542491
